Paper: PMC5517040 (part 34 of 40)
Gene lists read by software from the paper's tables and supplementary files (Rummagene). Names were converted to human gene symbols, whatever the organism studied; row order is not kept.

Column: pcbi.1005633.s013.xlsx-Table_S11-Unnamed_544
Caption: influenza symptoms, as shown in Fig 3 and S2 Fig. There were 10 sDNBs (**S11 Table**)  sDNB and early-warning signals based on the other threshold.(XLSX)  Click here for additional data file
Genes (9): SLC16A1, TSC22D1, ZNHIT1, C1orf174, DUSP1, TSPO2, SLC25A24, S100A9, CD151

Column: pcbi.1005633.s013.xlsx-Table_S11-Unnamed_545
Caption: influenza symptoms, as shown in Fig 3 and S2 Fig. There were 10 sDNBs (**S11 Table**)  sDNB and early-warning signals based on the other threshold.(XLSX)  Click here for additional data file
Genes (9): MYL5, PPP2R2A, COX7A2L, RAB3B, PTBP3, SPINK2, BMAL1, ACBD3, DPM2

Column: pcbi.1005633.s013.xlsx-Table_S11-Unnamed_546
Caption: influenza symptoms, as shown in Fig 3 and S2 Fig. There were 10 sDNBs (**S11 Table**)  sDNB and early-warning signals based on the other threshold.(XLSX)  Click here for additional data file
Genes (9): FOSL1, GBP2, TLK2, PLA2G15, CRK, TSPO, COQ7, ASAH1, LTBR

Column: pcbi.1005633.s013.xlsx-Table_S11-Unnamed_547
Caption: influenza symptoms, as shown in Fig 3 and S2 Fig. There were 10 sDNBs (**S11 Table**)  sDNB and early-warning signals based on the other threshold.(XLSX)  Click here for additional data file
Genes (9): STK17B, BARD1, CD2AP, ANGPTL3, PSMA6, DAPP1, DUSP5, UBA6, SRGAP2

Column: pcbi.1005633.s013.xlsx-Table_S11-Unnamed_548
Caption: influenza symptoms, as shown in Fig 3 and S2 Fig. There were 10 sDNBs (**S11 Table**)  sDNB and early-warning signals based on the other threshold.(XLSX)  Click here for additional data file
Genes (9): SNX15, SPSB1, ZNF107, RAB23, TMEM260, MAPK14, KLF5, CD59, PNP

Column: pcbi.1005633.s013.xlsx-Table_S11-Unnamed_549
Caption: influenza symptoms, as shown in Fig 3 and S2 Fig. There were 10 sDNBs (**S11 Table**)  sDNB and early-warning signals based on the other threshold.(XLSX)  Click here for additional data file
Genes (9): FBXL5, ATP8A1, FXYD6, ING3, MICALL2, NDUFV2, ITPRID2, RIPK1, FBXW10B

Column: pcbi.1005633.s013.xlsx-Table_S11-Unnamed_550
Caption: influenza symptoms, as shown in Fig 3 and S2 Fig. There were 10 sDNBs (**S11 Table**)  sDNB and early-warning signals based on the other threshold.(XLSX)  Click here for additional data file
Genes (8): LGALS1, C1GALT1, RFC2, NT5C, SMARCD3, PPEF2, SSR2, UNC93B1

Column: pcbi.1005633.s013.xlsx-Table_S11-Unnamed_551
Caption: influenza symptoms, as shown in Fig 3 and S2 Fig. There were 10 sDNBs (**S11 Table**)  sDNB and early-warning signals based on the other threshold.(XLSX)  Click here for additional data file
Genes (9): TRANK1, TRAM1, PANK2, CTSV, TMED2, SELENOP, CCDC181, PLGRKT, ATG3

Column: pcbi.1005633.s013.xlsx-Table_S11-Unnamed_552
Caption: influenza symptoms, as shown in Fig 3 and S2 Fig. There were 10 sDNBs (**S11 Table**)  sDNB and early-warning signals based on the other threshold.(XLSX)  Click here for additional data file
Genes (9): PRSS3, SNX16, GAPDH, FCGR3B, HPSE, DTWD1, CEMIP2, GNA11, ZC2HC1A

Column: pcbi.1005633.s013.xlsx-Table_S11-Unnamed_553
Caption: influenza symptoms, as shown in Fig 3 and S2 Fig. There were 10 sDNBs (**S11 Table**)  sDNB and early-warning signals based on the other threshold.(XLSX)  Click here for additional data file
Genes (9): GPR18, SLC35A2, CNDP2, ARFIP1, METTL9, SPAG5, OSTF1, POMP, RBM7

Column: pcbi.1005633.s013.xlsx-Table_S11-Unnamed_554
Caption: influenza symptoms, as shown in Fig 3 and S2 Fig. There were 10 sDNBs (**S11 Table**)  sDNB and early-warning signals based on the other threshold.(XLSX)  Click here for additional data file
Genes (9): CLIC2, TASL, TIMM17B, SHROOM2, GDF11, S100P, SETDB1, CEPT1, MRPL42

Column: pcbi.1005633.s013.xlsx-Table_S11-Unnamed_555
Caption: influenza symptoms, as shown in Fig 3 and S2 Fig. There were 10 sDNBs (**S11 Table**)  sDNB and early-warning signals based on the other threshold.(XLSX)  Click here for additional data file
Genes (9): ITM2B, ZNF257, CASP10, COL5A2, PAWR, ELL2, HBS1L, FMR1, TYROBP

Column: pcbi.1005633.s013.xlsx-Table_S11-Unnamed_556
Caption: influenza symptoms, as shown in Fig 3 and S2 Fig. There were 10 sDNBs (**S11 Table**)  sDNB and early-warning signals based on the other threshold.(XLSX)  Click here for additional data file
Genes (9): MCM7, SLIRP, PDK3, RNF138, CDC40, HLA-DQB1, NHEJ1, PFDN6, MAD2L1BP

Column: pcbi.1005633.s013.xlsx-Table_S11-Unnamed_557
Caption: influenza symptoms, as shown in Fig 3 and S2 Fig. There were 10 sDNBs (**S11 Table**)  sDNB and early-warning signals based on the other threshold.(XLSX)  Click here for additional data file
Genes (9): H1-0, KLRC4, GPR65, POLD4, NMD3, FFAR2, DNAJB14, PPBP, INHBC

Column: pcbi.1005633.s013.xlsx-Table_S11-Unnamed_558
Caption: influenza symptoms, as shown in Fig 3 and S2 Fig. There were 10 sDNBs (**S11 Table**)  sDNB and early-warning signals based on the other threshold.(XLSX)  Click here for additional data file
Genes (9): HOXD10, IFITM2, PPP1R15A, FOXD1, CTSZ, SLC43A3, NDUFA9, IGBP1, PFKFB3

Column: pcbi.1005633.s013.xlsx-Table_S11-Unnamed_559
Caption: influenza symptoms, as shown in Fig 3 and S2 Fig. There were 10 sDNBs (**S11 Table**)  sDNB and early-warning signals based on the other threshold.(XLSX)  Click here for additional data file
Genes (9): BCL7B, MSL3, PLK1, TLR1, FGL2, COPZ1, B2M, ATP6V1B2, JAK2

Column: pcbi.1005633.s013.xlsx-Table_S11-Unnamed_560
Caption: influenza symptoms, as shown in Fig 3 and S2 Fig. There were 10 sDNBs (**S11 Table**)  sDNB and early-warning signals based on the other threshold.(XLSX)  Click here for additional data file
Genes (9): FZD2, MRPL24, MIS18A, KALRN, CYBB, CD300C, RB1, NRAP, ZNF593

Column: pcbi.1005633.s013.xlsx-Table_S11-Unnamed_561
Caption: influenza symptoms, as shown in Fig 3 and S2 Fig. There were 10 sDNBs (**S11 Table**)  sDNB and early-warning signals based on the other threshold.(XLSX)  Click here for additional data file
Genes (9): CAPZA1, EMG1, MCM10, IGSF6, ZBTB33, NHERF2, GK, GALNT3, PLEK

Column: pcbi.1005633.s013.xlsx-Table_S11-Unnamed_562
Caption: influenza symptoms, as shown in Fig 3 and S2 Fig. There were 10 sDNBs (**S11 Table**)  sDNB and early-warning signals based on the other threshold.(XLSX)  Click here for additional data file
Genes (9): MAP3K5, PLCB4, B4GALT5, MAX, STX7, H4C2, RER1, ANO3, RAB8A

Column: pcbi.1005633.s013.xlsx-Table_S11-Unnamed_563
Caption: influenza symptoms, as shown in Fig 3 and S2 Fig. There were 10 sDNBs (**S11 Table**)  sDNB and early-warning signals based on the other threshold.(XLSX)  Click here for additional data file
Genes (9): IDI1, P4HA1, FPR3, DUSP5, VKORC1, SLC25A28, RSL1D1, LMO4, IL15

Column: pcbi.1005633.s013.xlsx-Table_S11-Unnamed_564
Caption: influenza symptoms, as shown in Fig 3 and S2 Fig. There were 10 sDNBs (**S11 Table**)  sDNB and early-warning signals based on the other threshold.(XLSX)  Click here for additional data file
Genes (9): ZNF701, MORC3, MRPS28, TM2D3, NRAS, TRIM25, C19orf53, B2M, CUL5

Column: pcbi.1005633.s013.xlsx-Table_S11-Unnamed_565
Caption: influenza symptoms, as shown in Fig 3 and S2 Fig. There were 10 sDNBs (**S11 Table**)  sDNB and early-warning signals based on the other threshold.(XLSX)  Click here for additional data file
Genes (9): IFI44L, SNX1, FKRP, CREM, CRABP2, LMO4, TMEM45A, KIAA0319L, STK16

Column: pcbi.1005633.s013.xlsx-Table_S11-Unnamed_566
Caption: influenza symptoms, as shown in Fig 3 and S2 Fig. There were 10 sDNBs (**S11 Table**)  sDNB and early-warning signals based on the other threshold.(XLSX)  Click here for additional data file
Genes (9): TCF21, APOL3, PACSIN3, MTMR10, CHFR, IFI30, GRB2, CDK2, RPS24

Column: pcbi.1005633.s013.xlsx-Table_S11-Unnamed_567
Caption: influenza symptoms, as shown in Fig 3 and S2 Fig. There were 10 sDNBs (**S11 Table**)  sDNB and early-warning signals based on the other threshold.(XLSX)  Click here for additional data file
Genes (9): LYZ, LGALS9, RTCB, PIK3CA, PSG6, EGLN1, NSDHL, YAP1, TMEM208

Column: pcbi.1005633.s013.xlsx-Table_S11-Unnamed_568
Caption: influenza symptoms, as shown in Fig 3 and S2 Fig. There were 10 sDNBs (**S11 Table**)  sDNB and early-warning signals based on the other threshold.(XLSX)  Click here for additional data file
Genes (9): SPCS3, PPP4R2, ATP6V1F, IGSF6, CYRIB, PLAAT2, MAPK13, MCL1, ESPL1

Column: pcbi.1005633.s013.xlsx-Table_S11-Unnamed_569
Caption: influenza symptoms, as shown in Fig 3 and S2 Fig. There were 10 sDNBs (**S11 Table**)  sDNB and early-warning signals based on the other threshold.(XLSX)  Click here for additional data file
Genes (8): NHEJ1, HAT1, LSM7, RIN2, CD300A, MYOF, TFEC, GPRC5B

Column: pcbi.1005633.s013.xlsx-Table_S11-Unnamed_570
Caption: influenza symptoms, as shown in Fig 3 and S2 Fig. There were 10 sDNBs (**S11 Table**)  sDNB and early-warning signals based on the other threshold.(XLSX)  Click here for additional data file
Genes (9): HNMT, SERPINB2, CGRRF1, CASP7, LYRM1, UBFD1, ADAR, AKR1C4, HK3

Column: pcbi.1005633.s013.xlsx-Table_S11-Unnamed_571
Caption: influenza symptoms, as shown in Fig 3 and S2 Fig. There were 10 sDNBs (**S11 Table**)  sDNB and early-warning signals based on the other threshold.(XLSX)  Click here for additional data file
Genes (9): TNIP2, HYPK, CD59, SMTN, AKR1A1, FZD2, LILRA5, PSMB8, LYPLA1

Column: pcbi.1005633.s013.xlsx-Table_S11-Unnamed_572
Caption: influenza symptoms, as shown in Fig 3 and S2 Fig. There were 10 sDNBs (**S11 Table**)  sDNB and early-warning signals based on the other threshold.(XLSX)  Click here for additional data file
Genes (9): SLC68A1, LSM3, MCAM, SH3GLB1, GSDMD, TOR3A, SRBD1, CAMSAP2, PNRC2

Column: pcbi.1005633.s013.xlsx-Table_S11-Unnamed_573
Caption: influenza symptoms, as shown in Fig 3 and S2 Fig. There were 10 sDNBs (**S11 Table**)  sDNB and early-warning signals based on the other threshold.(XLSX)  Click here for additional data file
Genes (9): F2, TANK, OSGIN2, GUCY1B1, CCS, FKBP15, PLEK2, GRIA3, RAB3GAP1

Column: pcbi.1005633.s013.xlsx-Table_S11-Unnamed_574
Caption: influenza symptoms, as shown in Fig 3 and S2 Fig. There were 10 sDNBs (**S11 Table**)  sDNB and early-warning signals based on the other threshold.(XLSX)  Click here for additional data file
Genes (9): MTHFD2, GABARAP, HLX, TXN, ATP5PO, TRIM23, SGK3, GSPT1, USP15

Column: pcbi.1005633.s013.xlsx-Table_S11-Unnamed_575
Caption: influenza symptoms, as shown in Fig 3 and S2 Fig. There were 10 sDNBs (**S11 Table**)  sDNB and early-warning signals based on the other threshold.(XLSX)  Click here for additional data file
Genes (9): LGALS2, COIL, TROAP, TMEM51, RPP25, CREB1, TXNL4B, TRAF4, TMEM134

Column: pcbi.1005633.s013.xlsx-Table_S11-Unnamed_576
Caption: influenza symptoms, as shown in Fig 3 and S2 Fig. There were 10 sDNBs (**S11 Table**)  sDNB and early-warning signals based on the other threshold.(XLSX)  Click here for additional data file
Genes (9): GID8, B2M, COL21A1, NDUFC1, PAK1, CDK18, MLPH, UEVLD, MAN1A1

Column: pcbi.1005633.s013.xlsx-Table_S11-Unnamed_577
Caption: influenza symptoms, as shown in Fig 3 and S2 Fig. There were 10 sDNBs (**S11 Table**)  sDNB and early-warning signals based on the other threshold.(XLSX)  Click here for additional data file
Genes (9): NUDT3, SMPD3, CTSL, ZNF22, CTSS, ZNF280B, PSMA3, HYPK, PDIA3

Column: pcbi.1005633.s013.xlsx-Table_S11-Unnamed_578
Caption: influenza symptoms, as shown in Fig 3 and S2 Fig. There were 10 sDNBs (**S11 Table**)  sDNB and early-warning signals based on the other threshold.(XLSX)  Click here for additional data file
Genes (9): PSMD10, ST3GAL5, SH3GLB1, GART, SRBD1, CLIC4, CEP152, TIMM10, IFITM1

Column: pcbi.1005633.s013.xlsx-Table_S11-Unnamed_579
Caption: influenza symptoms, as shown in Fig 3 and S2 Fig. There were 10 sDNBs (**S11 Table**)  sDNB and early-warning signals based on the other threshold.(XLSX)  Click here for additional data file
Genes (9): HCN4, AMBN, KPNB1, IGSF1, TMEM147, ARID4B, ARPC1A, TCP11, B4GALT4

Column: pcbi.1005633.s013.xlsx-Table_S11-Unnamed_580
Caption: influenza symptoms, as shown in Fig 3 and S2 Fig. There were 10 sDNBs (**S11 Table**)  sDNB and early-warning signals based on the other threshold.(XLSX)  Click here for additional data file
Genes (9): MAU2, DEGS1, ZWINT, HLA-DRA, EFNA4, BLVRA, AGRN, TNFSF8, HSPA1B

Column: pcbi.1005633.s013.xlsx-Table_S11-Unnamed_581
Caption: influenza symptoms, as shown in Fig 3 and S2 Fig. There were 10 sDNBs (**S11 Table**)  sDNB and early-warning signals based on the other threshold.(XLSX)  Click here for additional data file
Genes (9): KDM7A, FXR1, CTNNA1, DISC1, CTSO, CAVIN1, PAK1, SERHL2, ACAP2

Column: pcbi.1005633.s013.xlsx-Table_S11-Unnamed_582
Caption: influenza symptoms, as shown in Fig 3 and S2 Fig. There were 10 sDNBs (**S11 Table**)  sDNB and early-warning signals based on the other threshold.(XLSX)  Click here for additional data file
Genes (9): GGCX, PPP1R12A, ZNF410, RASGRP3, AICDA, MT1E, ACACA, IFNG, NIPAL3

Column: pcbi.1005633.s013.xlsx-Table_S11-Unnamed_583
Caption: influenza symptoms, as shown in Fig 3 and S2 Fig. There were 10 sDNBs (**S11 Table**)  sDNB and early-warning signals based on the other threshold.(XLSX)  Click here for additional data file
Genes (9): APOBEC3A, GLRX5, C1S, RERE, ATP6V1F, FAM32A, COL5A2, PLA2G4C, RAB32

Column: pcbi.1005633.s013.xlsx-Table_S11-Unnamed_584
Caption: influenza symptoms, as shown in Fig 3 and S2 Fig. There were 10 sDNBs (**S11 Table**)  sDNB and early-warning signals based on the other threshold.(XLSX)  Click here for additional data file
Genes (9): PNOC, KPNA3, DISC1, HP, TFAM, PPCDC, NPC2, PCLAF, ELMO2

Column: pcbi.1005633.s013.xlsx-Table_S11-Unnamed_585
Caption: influenza symptoms, as shown in Fig 3 and S2 Fig. There were 10 sDNBs (**S11 Table**)  sDNB and early-warning signals based on the other threshold.(XLSX)  Click here for additional data file
Genes (9): DPH5, CEACAM1, CD300C, GPX1, CFAP43, ACY1, ATF6, MPZL2, CCDC186

Column: pcbi.1005633.s013.xlsx-Table_S11-Unnamed_586
Caption: influenza symptoms, as shown in Fig 3 and S2 Fig. There were 10 sDNBs (**S11 Table**)  sDNB and early-warning signals based on the other threshold.(XLSX)  Click here for additional data file
Genes (9): TMCO1, CD2AP, PPP3R1, HIRA, IFI30, TOMM7, HPF1, NAPA, ARSB

Column: pcbi.1005633.s013.xlsx-Table_S11-Unnamed_587
Caption: influenza symptoms, as shown in Fig 3 and S2 Fig. There were 10 sDNBs (**S11 Table**)  sDNB and early-warning signals based on the other threshold.(XLSX)  Click here for additional data file
Genes (8): RASIP1, SNF8, LSM7, BPGM, PKLR, RP2, IL6R, POLDIP3

Column: pcbi.1005633.s013.xlsx-Table_S11-Unnamed_588
Caption: influenza symptoms, as shown in Fig 3 and S2 Fig. There were 10 sDNBs (**S11 Table**)  sDNB and early-warning signals based on the other threshold.(XLSX)  Click here for additional data file
Genes (9): FANCI, ATF5, CREBZF, GK, ZNF410, TMEM40, FNDC3B, OLR1, ACTR3

Column: pcbi.1005633.s013.xlsx-Table_S11-Unnamed_589
Caption: influenza symptoms, as shown in Fig 3 and S2 Fig. There were 10 sDNBs (**S11 Table**)  sDNB and early-warning signals based on the other threshold.(XLSX)  Click here for additional data file
Genes (9): RERE, CD2AP, GYPB, TMEM260, SMCHD1, IL13RA1, PLAU, BAK1, RNF31

Column: pcbi.1005633.s013.xlsx-Table_S11-Unnamed_590
Caption: influenza symptoms, as shown in Fig 3 and S2 Fig. There were 10 sDNBs (**S11 Table**)  sDNB and early-warning signals based on the other threshold.(XLSX)  Click here for additional data file
Genes (9): TIPRL, VMP1, PMAIP1, NFE2L1, STK17B, CLK3, MATN3, ASGR1, MKLN1

Column: pcbi.1005633.s013.xlsx-Table_S11-Unnamed_591
Caption: influenza symptoms, as shown in Fig 3 and S2 Fig. There were 10 sDNBs (**S11 Table**)  sDNB and early-warning signals based on the other threshold.(XLSX)  Click here for additional data file
Genes (9): ADGRL2, SLPI, CD52, TBC1D15, RANGAP1, CTNS, THOC6, ACTA2, AKR1A1

Column: pcbi.1005633.s013.xlsx-Table_S11-Unnamed_592
Caption: influenza symptoms, as shown in Fig 3 and S2 Fig. There were 10 sDNBs (**S11 Table**)  sDNB and early-warning signals based on the other threshold.(XLSX)  Click here for additional data file
Genes (9): CAPG, MAGEC1, ANTXR1, BAZ1A, AGRN, C1D, LAPTM4B, SLFN12, UBXN4

Column: pcbi.1005633.s013.xlsx-Table_S11-Unnamed_593
Caption: influenza symptoms, as shown in Fig 3 and S2 Fig. There were 10 sDNBs (**S11 Table**)  sDNB and early-warning signals based on the other threshold.(XLSX)  Click here for additional data file
Genes (8): PDLIM5, TMEM260, DDAH2, TOX3, DDA1, ARHGAP26, TSR1, SERINC1

Column: pcbi.1005633.s013.xlsx-Table_S11-Unnamed_594
Caption: influenza symptoms, as shown in Fig 3 and S2 Fig. There were 10 sDNBs (**S11 Table**)  sDNB and early-warning signals based on the other threshold.(XLSX)  Click here for additional data file
Genes (9): PPP4R2, ATP5IF1, PDCD4, RNF144A, BAZ2B, ALX1, CLTA, MMRN2, GSTO1

Column: pcbi.1005633.s013.xlsx-Table_S11-Unnamed_595
Caption: influenza symptoms, as shown in Fig 3 and S2 Fig. There were 10 sDNBs (**S11 Table**)  sDNB and early-warning signals based on the other threshold.(XLSX)  Click here for additional data file
Genes (9): TLR1, THY1, SPTA1, ITIH5, PLAGL1, ACSL1, AK2, BTNL3, C19orf53

Column: pcbi.1005633.s013.xlsx-Table_S11-Unnamed_596
Caption: influenza symptoms, as shown in Fig 3 and S2 Fig. There were 10 sDNBs (**S11 Table**)  sDNB and early-warning signals based on the other threshold.(XLSX)  Click here for additional data file
Genes (9): ADH1C, BIRC3, LSM5, MAPKAPK3, PPID, CPEB3, MEF2A, FOXF2, SDHAF1

Column: pcbi.1005633.s013.xlsx-Table_S11-Unnamed_597
Caption: influenza symptoms, as shown in Fig 3 and S2 Fig. There were 10 sDNBs (**S11 Table**)  sDNB and early-warning signals based on the other threshold.(XLSX)  Click here for additional data file
Genes (9): RIOK3, SMCHD1, TESK2, LOX, ST8SIA4, NRAS, ATP6V1C1, PRDM5, CPT2

Column: pcbi.1005633.s013.xlsx-Table_S11-Unnamed_598
Caption: influenza symptoms, as shown in Fig 3 and S2 Fig. There were 10 sDNBs (**S11 Table**)  sDNB and early-warning signals based on the other threshold.(XLSX)  Click here for additional data file
Genes (9): SRBD1, GNL3, ZC2HC1A, POLE3, YKT6, ADAP2, YIPF5, CTSS, GABPA

Column: pcbi.1005633.s013.xlsx-Table_S11-Unnamed_599
Caption: influenza symptoms, as shown in Fig 3 and S2 Fig. There were 10 sDNBs (**S11 Table**)  sDNB and early-warning signals based on the other threshold.(XLSX)  Click here for additional data file
Genes (9): SCARB1, CYP3A43, CSTF2T, USPL1, NAPA, PYROXD1, HLA-DPB1, TLK1, IQCH

Column: pcbi.1005633.s013.xlsx-Table_S11-Unnamed_600
Caption: influenza symptoms, as shown in Fig 3 and S2 Fig. There were 10 sDNBs (**S11 Table**)  sDNB and early-warning signals based on the other threshold.(XLSX)  Click here for additional data file
Genes (9): HAND1, USB1, PSMA6, TMEM14B, PTTG1, MPDU1, SP3, IGFLR1, ADGRE1

Column: pcbi.1005633.s013.xlsx-Table_S11-Unnamed_601
Caption: influenza symptoms, as shown in Fig 3 and S2 Fig. There were 10 sDNBs (**S11 Table**)  sDNB and early-warning signals based on the other threshold.(XLSX)  Click here for additional data file
Genes (9): TXN, TOR3A, AK2, RNF187, CCDC198, EHD4, EPHB1, IL13RA1, ERP44

Column: pcbi.1005633.s013.xlsx-Table_S11-Unnamed_602
Caption: influenza symptoms, as shown in Fig 3 and S2 Fig. There were 10 sDNBs (**S11 Table**)  sDNB and early-warning signals based on the other threshold.(XLSX)  Click here for additional data file
Genes (9): NREP, BLVRB, MYD88, SNX2, PLEKHO1, CD68, HHEX, YIPF4, EPHB2

Column: pcbi.1005633.s013.xlsx-Table_S11-Unnamed_603
Caption: influenza symptoms, as shown in Fig 3 and S2 Fig. There were 10 sDNBs (**S11 Table**)  sDNB and early-warning signals based on the other threshold.(XLSX)  Click here for additional data file
Genes (9): GCLM, EPB41L3, CD2AP, SERPINC1, ZNF24, PSMB5, MED18, MALL, KLHDC10

Column: pcbi.1005633.s013.xlsx-Table_S11-Unnamed_604
Caption: influenza symptoms, as shown in Fig 3 and S2 Fig. There were 10 sDNBs (**S11 Table**)  sDNB and early-warning signals based on the other threshold.(XLSX)  Click here for additional data file
Genes (9): LGALS8, CLCC1, ADM, ATP2B1, SHTN1, PAGE1, PPBP, IL15RA, MKI67

Column: pcbi.1005633.s013.xlsx-Table_S11-Unnamed_605
Caption: influenza symptoms, as shown in Fig 3 and S2 Fig. There were 10 sDNBs (**S11 Table**)  sDNB and early-warning signals based on the other threshold.(XLSX)  Click here for additional data file
Genes (9): GTF2B, CUX1, SCAMP5, MRPL12, ADAR, DDX4, TFG, TBC1D8B, CMA1

Column: pcbi.1005633.s013.xlsx-Table_S11-Unnamed_606
Caption: influenza symptoms, as shown in Fig 3 and S2 Fig. There were 10 sDNBs (**S11 Table**)  sDNB and early-warning signals based on the other threshold.(XLSX)  Click here for additional data file
Genes (8): MYDGF, ARHGAP26, ACTR2, RCAN1, CDC27, SPOCK1, ADAM15, PANX1

Column: pcbi.1005633.s013.xlsx-Table_S11-Unnamed_607
Caption: influenza symptoms, as shown in Fig 3 and S2 Fig. There were 10 sDNBs (**S11 Table**)  sDNB and early-warning signals based on the other threshold.(XLSX)  Click here for additional data file
Genes (9): UNC93B1, HOXC6, SLC14A1, ZDHHC3, CALCOCO2, ADAM10, PDCD5, DCAF10, LSM1

Column: pcbi.1005633.s013.xlsx-Table_S11-Unnamed_608
Caption: influenza symptoms, as shown in Fig 3 and S2 Fig. There were 10 sDNBs (**S11 Table**)  sDNB and early-warning signals based on the other threshold.(XLSX)  Click here for additional data file
Genes (9): CYCS, CHCHD2, DUSP7, HIF1A, PIGK, CYBC1, TNFAIP3, CREG1, CAMKMT

Column: pcbi.1005633.s013.xlsx-Table_S11-Unnamed_609
Caption: influenza symptoms, as shown in Fig 3 and S2 Fig. There were 10 sDNBs (**S11 Table**)  sDNB and early-warning signals based on the other threshold.(XLSX)  Click here for additional data file
Genes (9): ZBTB40, COMMD9, KL, INO80D, STEAP4, FFAR2, RPP25, SLC25A28, ROR1

Column: pcbi.1005633.s013.xlsx-Table_S11-Unnamed_610
Caption: influenza symptoms, as shown in Fig 3 and S2 Fig. There were 10 sDNBs (**S11 Table**)  sDNB and early-warning signals based on the other threshold.(XLSX)  Click here for additional data file
Genes (9): PPP1CB, GPR20, MORF4L2, DNAJC17, TMED2, MORC3, LDLR, ZNF654, CDC42EP2

Column: pcbi.1005633.s013.xlsx-Table_S11-Unnamed_611
Caption: influenza symptoms, as shown in Fig 3 and S2 Fig. There were 10 sDNBs (**S11 Table**)  sDNB and early-warning signals based on the other threshold.(XLSX)  Click here for additional data file
Genes (9): PHTF2, RERE, LAMA5, LILRA2, NOX3, NLRP3, ZNF85, RPL26L1, RAP2C

Column: pcbi.1005633.s013.xlsx-Table_S11-Unnamed_612
Caption: influenza symptoms, as shown in Fig 3 and S2 Fig. There were 10 sDNBs (**S11 Table**)  sDNB and early-warning signals based on the other threshold.(XLSX)  Click here for additional data file
Genes (9): COX8A, EMC6, GLO1, FKBP14, EIF4E2, FCER1A, HLA-DPA1, ST3GAL5, HAX1

Column: pcbi.1005633.s013.xlsx-Table_S11-Unnamed_613
Caption: influenza symptoms, as shown in Fig 3 and S2 Fig. There were 10 sDNBs (**S11 Table**)  sDNB and early-warning signals based on the other threshold.(XLSX)  Click here for additional data file
Genes (9): ITPK1, SRPK1, TLR1, PCTP, CEP15, TUBB3, CEACAM21, GALNT4, GNA15

Column: pcbi.1005633.s013.xlsx-Table_S11-Unnamed_614
Caption: influenza symptoms, as shown in Fig 3 and S2 Fig. There were 10 sDNBs (**S11 Table**)  sDNB and early-warning signals based on the other threshold.(XLSX)  Click here for additional data file
Genes (9): PSEN1, TIMM8B, LY96, XK, BUB1, HLA-DRA, NUBPL, ZNF460, TRANK1

Column: pcbi.1005633.s013.xlsx-Table_S11-Unnamed_615
Caption: influenza symptoms, as shown in Fig 3 and S2 Fig. There were 10 sDNBs (**S11 Table**)  sDNB and early-warning signals based on the other threshold.(XLSX)  Click here for additional data file
Genes (9): LILRB1, FAM76A, RAB6A, AZI2, VCAN, PIPOX, MUC7, DBF4B, TIPRL

Column: pcbi.1005633.s013.xlsx-Table_S11-Unnamed_616
Caption: influenza symptoms, as shown in Fig 3 and S2 Fig. There were 10 sDNBs (**S11 Table**)  sDNB and early-warning signals based on the other threshold.(XLSX)  Click here for additional data file
Genes (9): FPR1, GSDMD, BST1, GMFB, LYRM1, EEF1E1, VAV3, COQ10B, TXN2

Column: pcbi.1005633.s013.xlsx-Table_S11-Unnamed_617
Caption: influenza symptoms, as shown in Fig 3 and S2 Fig. There were 10 sDNBs (**S11 Table**)  sDNB and early-warning signals based on the other threshold.(XLSX)  Click here for additional data file
Genes (9): CA12, UAP1L1, FMR1, COX5B, TLCD3A, GALK1, CAPZA2, UBA7, WAPL

Column: pcbi.1005633.s013.xlsx-Table_S11-Unnamed_618
Caption: influenza symptoms, as shown in Fig 3 and S2 Fig. There were 10 sDNBs (**S11 Table**)  sDNB and early-warning signals based on the other threshold.(XLSX)  Click here for additional data file
Genes (9): UXT, PIK3CA, TENT5A, PDGFRL, MMP8, FOSL2, SSNA1, DONSON, CFAP68

Column: pcbi.1005633.s013.xlsx-Table_S11-Unnamed_619
Caption: influenza symptoms, as shown in Fig 3 and S2 Fig. There were 10 sDNBs (**S11 Table**)  sDNB and early-warning signals based on the other threshold.(XLSX)  Click here for additional data file
Genes (9): PPA1, APMAP, MAP2K6, COMMD9, SPATA2L, STX3, PSAT1, IGSF6, ATF5

Column: pcbi.1005633.s013.xlsx-Table_S11-Unnamed_620
Caption: influenza symptoms, as shown in Fig 3 and S2 Fig. There were 10 sDNBs (**S11 Table**)  sDNB and early-warning signals based on the other threshold.(XLSX)  Click here for additional data file
Genes (9): REXO4, GNA11, HHEX, ID3, AKAP11, SCYL2, NASP, TBCA, HSPA1B

Column: pcbi.1005633.s013.xlsx-Table_S11-Unnamed_621
Caption: influenza symptoms, as shown in Fig 3 and S2 Fig. There were 10 sDNBs (**S11 Table**)  sDNB and early-warning signals based on the other threshold.(XLSX)  Click here for additional data file
Genes (8): ERP44, EIF4E2, TLR4, MRPS18A, FEM1C, GLRX, SIPA1L1, LXN

Column: pcbi.1005633.s013.xlsx-Table_S11-Unnamed_622
Caption: influenza symptoms, as shown in Fig 3 and S2 Fig. There were 10 sDNBs (**S11 Table**)  sDNB and early-warning signals based on the other threshold.(XLSX)  Click here for additional data file
Genes (9): FGD1, IDH1, ACSL3, SIGMAR1, CEPT1, CD68, TMEM185B, B4GALNT1, ZC3H15

Column: pcbi.1005633.s013.xlsx-Table_S11-Unnamed_623
Caption: influenza symptoms, as shown in Fig 3 and S2 Fig. There were 10 sDNBs (**S11 Table**)  sDNB and early-warning signals based on the other threshold.(XLSX)  Click here for additional data file
Genes (9): ACP2, NPM3, ROCK2, RPAP3, HOXB6, COL8A2, ZNF654, PARP3, ITM2B

Column: pcbi.1005633.s013.xlsx-Table_S11-Unnamed_624
Caption: influenza symptoms, as shown in Fig 3 and S2 Fig. There were 10 sDNBs (**S11 Table**)  sDNB and early-warning signals based on the other threshold.(XLSX)  Click here for additional data file
Genes (9): SNF8, BRINP3, ITPRID2, NR2F6, STX3, MBL2, SIDT2, SLC25A16, ATP6V0E1

Column: pcbi.1005633.s013.xlsx-Table_S11-Unnamed_625
Caption: influenza symptoms, as shown in Fig 3 and S2 Fig. There were 10 sDNBs (**S11 Table**)  sDNB and early-warning signals based on the other threshold.(XLSX)  Click here for additional data file
Genes (9): PPP6C, ZNF207, OAT, ENSA, KLF1, DDAH2, GCNT2, LIMK2, SMC2

Column: pcbi.1005633.s013.xlsx-Table_S11-Unnamed_626
Caption: influenza symptoms, as shown in Fig 3 and S2 Fig. There were 10 sDNBs (**S11 Table**)  sDNB and early-warning signals based on the other threshold.(XLSX)  Click here for additional data file
Genes (9): APOC2, UROD, LGALS9, TLE4, P2RX4, ZNF148, STRN3, MRPL13, PPP1R12A

Column: pcbi.1005633.s013.xlsx-Table_S11-Unnamed_627
Caption: influenza symptoms, as shown in Fig 3 and S2 Fig. There were 10 sDNBs (**S11 Table**)  sDNB and early-warning signals based on the other threshold.(XLSX)  Click here for additional data file
Genes (9): ACSL3, ANK1, FIS1, TK1, MYNN, SLC25A36, MED21, HNRNPC, CIB2

Column: pcbi.1005633.s013.xlsx-Table_S11-Unnamed_628
Caption: influenza symptoms, as shown in Fig 3 and S2 Fig. There were 10 sDNBs (**S11 Table**)  sDNB and early-warning signals based on the other threshold.(XLSX)  Click here for additional data file
Genes (9): PELI1, RPL35A, COX7A2, PDCD10, ADPGK, TLR8, LYRM2, VNN2, RNF138

Column: pcbi.1005633.s013.xlsx-Table_S11-Unnamed_629
Caption: influenza symptoms, as shown in Fig 3 and S2 Fig. There were 10 sDNBs (**S11 Table**)  sDNB and early-warning signals based on the other threshold.(XLSX)  Click here for additional data file
Genes (8): GPD2, PRDX2, DHCR24, CREB1, ATP6V1C1, BAK1, LAT2, PLAAT4

Column: pcbi.1005633.s013.xlsx-Table_S11-Unnamed_630
Caption: influenza symptoms, as shown in Fig 3 and S2 Fig. There were 10 sDNBs (**S11 Table**)  sDNB and early-warning signals based on the other threshold.(XLSX)  Click here for additional data file
Genes (8): VPS41, CSTF2T, TXNDC9, DDR2, NBN, MAK, CHD1, KYNU

Column: pcbi.1005633.s013.xlsx-Table_S11-Unnamed_631
Caption: influenza symptoms, as shown in Fig 3 and S2 Fig. There were 10 sDNBs (**S11 Table**)  sDNB and early-warning signals based on the other threshold.(XLSX)  Click here for additional data file
Genes (8): DOK1, RASSF8, KYNU, FLRT2, SEZ6L2, DYNC2I1, GABRG3, SLC22A3
